Paper: PMC11549447 (part 1 of 4)
Gene lists read by software from the paper's tables and supplementary files (Rummagene). Names were converted to human gene symbols, whatever the organism studied; row order is not kept.

Column: 44319_2024_250_MOESM3_ESM.xlsx-Details-Unnamed_19
Genes (2137): A2M AAAS AAGAB AAMP AAR2 AARS2 AARSD1 AASS AATF ABCA13 ABCB4 ABCC5 ABCD3 ABCE1 ABCF1 ABCF2 ABHD14B ACAA1 ACAA2 ACAD9 ACADM ACADSB ACAP2 ACAT1 ACAT2 ACBD3 ACBD6 ACLY ACO1 ACOT13 ACOT2 ACOT7 ACOT8 ACP1 ACSL3 ACSL4 ACTB ACTBL2 ACTC1 ACTL6A ACTN1 ACTN4 ACTR10 ACTR1A ACTR1B ADAMTS1 ADAR ADD1 ADD2 ADD3 ADH5 ADNP ADRM1 ADSL ADSS2 AFG2A AFG2B AFG3L2 AGK AGO2 AGPS AGR2 AHCY AHCYL1 AHNAK AHSA1 AHSG AIFM1 AIMP1 AIMP2 AIP AK6 AKAP11 AKAP12 AKAP13 AKAP8 AKAP8L AKAP9 ALB ALDH16A1 ALDH18A1 ALDH1B1 ALDH3A2 ALDH9A1 ALDOA ALYREF AMOT ANAPC5 ANK2 ANKEF1 ANKFY1 ANKHD1 ANKMY2 ANKRD17 ANKRD28 ANKRD39 ANKS1A ANLN ANP32E ANXA11 ANXA2 ANXA4 ANXA6 AP1B1 AP1G1 AP1M1 AP1S1 AP2A1 AP2A2 AP2B1 AP2M1 AP2S1 AP3B1 AP3M1 AP3S1 API5 APMAP APOB APOL2 APP APPL1 APRT AQR ARCN1 ARGLU1 ARHGAP17 ARHGAP21 ARHGEF1 ARHGEF10 ARHGEF12 ARHGEF2 ARID1A ARIH1 ARIH2 ARL6IP1 ARL6IP5 ARL8B ARMC6 ARPC1A ARPC1B ARPC2 ARPC3 ARPC5 ASB6 ASCC2 ASCC3 ASMTL ASNS ASPH ASPSCR1 ATG16L1 ATG2A ATG4B ATG5 ATG9A ATIC ATL2 ATP1A1 ATP1B3 ATP2A1 ATP2A2 ATP2B1 ATP5F1A ATP5F1B ATP5F1C ATP5F1D ATP5ME ATP5MF ATP5MG ATP5MK ATP5PB ATP5PD ATP5PF ATP5PO ATP6V0D1 ATP6V1A ATP6V1E1 ATP6V1F ATP6V1H ATR ATRX ATXN10 ATXN2 AUP1 B2M BABAM1 BABAM2 BAG3 BAG6 BAIAP2L1 BANF1 BASP1 BAX BAZ1A BCAP31 BCAS2 BCCIP BCKDK BCLAF1 BCOR BIRC6 BLM BLVRA BMS1 BOLA2B BOP1 BPNT1 BRAT1 BRCC3 BRIX1 BTAF1 BTBD1 BTF3 BUB1 BUB1B BUB3 BUD31 BYSL BZW1 C17orf75 C19orf25 C1D C1QBP C3orf38 C4A CACNA1F CACYBP CAD CADM1 CALU CAMK2D CAMSAP3 CAND1 CAND2 CAP1 CAPN1 CAPN2 CAPNS1 CAPRIN1 CAPZA1 CAPZA2 CARM1 CASP3 CASP8 CBR1 CBX1 CBX3 CBX4 CCAR1 CCAR2 CCDC124 CCDC22 CCDC47 CCDC8 CCDC88A CCDC93 CCT2 CCT3 CCT4 CCT5 CCT6A CCT7 CCT8 CD2BP2 CDC123 CDC16 CDC20 CDC23 CDC25C CDC27 CDC37 CDC42 CDC45 CDC5L CDC73 CDK1 CDK12 CDK16 CDK5 CDK5RAP3 CECR2 CELF1 CENPF CENPM CEP170 CEP290 CEP350 CEP55 CEP70 CEP97 CERS2 CFAP20 CHAMP1 CHCHD3 CHD4 CHERP CHORDC1 CHTOP CHUK CIAO1 CIAO2B CIP2A CIRBP CIZ1 CKAP4 CKAP5 CLASP2 CLCC1 CLIC1 CLIC4 CLINT1 CLPB CLPP CLPTM1 CLPTM1L CLPX CLTA CLTB CLTC CMAS CMPK1 CMSS1 CNBP CNIH4 CNOT1 CNOT11 CNOT6L CNOT7 CNOT8 CNP COIL COMMD2 COMMD3 COMMD4 COMMD8 COMMD9 COPA COPB1 COPB2 COPE COPG1 COPG2 COPS2 COPS3 COPS4 COPS5 COPS6 COPS7A COPS7B COPS8 COPZ1 COQ8A COTL1 COX5A COX5B COX6A1 COX6B1 COX6C COX7A2 COX7B COX7C COXFA4 CPD CPNE1 CPNE3 CPS1 CPSF1 CPSF2 CPSF3 CPSF4 CPSF6 CPSF7 CPT2 CPVL CRNKL1 CRTAP CSDE1 CSK CSNK2A1 CSNK2B CSTF1 CTBP1 CTBP2 CTNNB1 CTNNBL1 CTPS1 CTPS2 CTR9 CUL1 CUL2 CUL3 CUL4A CUL5 CWC15 CWC22 CWC25 CWF19L1 CXorf38 CYB5A CYB5B CYB5R3 CYC1 CYFIP1 CYP51A1 CYRIB DAD1 DAP3 DARS1 DAXX DAZAP1 DBN1 DCAF1 DCAF16 DCAF5 DCAF7 DCAF8 DCD DCK DCP1A DCUN1D5 DDA1 DDAH2 DDB1 DDI2 DDOST DDRGK1 DDX1 DDX17 DDX18 DDX19A DDX19B DDX20 DDX21 DDX23 DDX39A DDX3X DDX41 DDX46 DDX47 DDX5 DDX50 DDX6 DEK DHCR7 DHX15 DHX16 DHX30 DHX36 DHX38 DHX40 DHX57 DHX9 DICER1 DIDO1 DIS3 DLAT DLD DLG5 DLGAP5 DMD DNAAF10 DNAAF5 DNAH9 DNAJA1 DNAJA2 DNAJA3 DNAJB11 DNAJB2 DNAJB6 DNAJC10 DNAJC13 DNAJC21 DNAJC7 DNAJC9 DNM2 DNMT1 DOCK4 DOCK7 DPH5 DPM1 DPM3 DPY30 DPYSL2 DPYSL5 DRG1 DSCC1 DSG2 DST DTNA DUS3L DUSP12 DYM DYNC1H1 DYNC1LI1 DYNC1LI2 DYNC2H1 DYNLL1 DYNLL2 DYNLRB1 DYNLT1 E2F7 EARS2 EBNA1BP2 ECHDC1 ECI1 ECPAS ECT2 EDC3 EDC4 EDRF1 EEF1A1 EEF1D EEF1E1 EEF1G EEF2 EEFSEC EFCAB5 EFTUD2 EIF1AX EIF2A EIF2AK2 EIF2S1 EIF2S2 EIF3A EIF3C EIF3D EIF3E EIF3F EIF3G EIF3I EIF3J EIF3K EIF3M EIF4A1 EIF4A3 EIF4B EIF4E EIF4G2 EIF4G3 EIF4H EIF5 EIF5A EIF5B EIF6 EIPR1 ELAC2 ELMO2 ELOB ELOC ELP1 ELP2 ELP3 ELP5 EMC1 EMC10 EMC2 EMC8 EMD EMG1 EML4 ENO1 ENTR1 ENY2 EPB41L2 EPHX2 EPPK1 EPRS1 ERAL1 ERC1 ERCC6L ERGIC3 ERH ERLEC1 ERLIN2 ERP44 ESS2 ESYT1 ETFA ETFB ETNK1 EWSR1 EXD1 EXOC1 EXOC3 EXOC4 EXOC5 EXOC6 EXOC7 EXOC8 EXOSC1 EXOSC10 EXOSC4 EXOSC6 EXOSC8 FABP5 FADD FAF1 FAF2 FAHD2A FAM133B FAM162A FAM91A1 FANCI FAR1 FARSA FARSB FASN FASTKD2 FASTKD4 FASTKD5 FAU FBL FBP1 FBXO21 FBXO9 FBXW9 FDPS FDXR FECH FEN1 FHL2 FHL3 FIP1L1 FKBP15 FKBP4 FKBP5 FKBP8 FLII FLNA FLNB FLNC FLOT1 FMR1 FRG1 FSCN1 FTSJ1 FUBP3 FXR1 G3BP1 G3BP2 G6PD GAK GALE GALK1 GALNT2 GANAB GAPDH GAR1 GART GATAD2A GATAD2B GATD3 GBF1 GCA GCFC2 GCLM GCN1 GDI2 GEMIN4 GEMIN5 GEMIN6 GEMIN8 GET3 GET4 GFM1 GID8 GIGYF2 GIT1 GLE1 GLG1 GLRX3 GLUD1 GMFB GMPPA GMPPB GMPS GNL1 GNL3 GNPAT GNPNAT1 GOLGA2 GOLPH3 GPATCH11 GPATCH2L GPD1L GPD2 GPHN GPKOW GPN1 GPRASP2 GPS1 GPS2 GRHPR GRK2 GRN GRPEL1 GRPEL2 GRSF1 GRWD1 GSK3B GSPT2 GSTK1 GSTO1 GTF2B GTF2H2C GTF2I GTF3C1 GTF3C3 GTF3C4 GTF3C5 GTPBP3 GTPBP4 GYS1 H1-10 H1-2 H2AC12 H2AC8 H2AZ2 H2BC21 HACD3 HADHA HADHB HAT1 HAUS3 HAX1 HBA1 HBB HBS1L HDAC1 HDAC2 HDAC3 HDDC2 HDHD5 HDLBP HEATR1 HEATR3 HECTD1 HECTD3 HELLS HELZ HERC1 HGF HGH1 HIBADH HIBCH HIF1AN HINT1 HINT3 HK1 HK2 HLA-A HLA-DQA1 HM13 HMBS HMCES HMGB1 HMGN1 HMGN2 HMOX1 HMOX2 HMX3 HNRNPLL HNRNPUL1 HNRNPUL2 HOMER1 HOMER2 HOMER3 HOOK1 HOXA5 HP1BP3 HPF1 HPN HPRT1 HRNR HSD17B12 HSD17B4 HSDL2 HSP90AA1 HSP90AB1 HSP90B1 HSPA14 HSPA1A HSPA2 HSPA4L HSPA5 HSPA8 HSPA9 HSPBP1 HSPD1 HSPH1 HTATSF1 HUWE1 IARS1 IDH1 IDH2 IDH3A IDH3B IDH3G IDI1 IFRD1 IFT122 IFT57 IGF2BP1 IGF2BP2 IGF2BP3 IGF2R IK ILF2 ILK ILKAP IMMT IMPDH2 INA INPP1 INPP5F INPP5K INPPL1 INSC INTS11 INTS14 INTS3 INTS9 IPO11 IPO4 IPO5 IPO7 IPO9 IQGAP1 IRF3 IRS4 IST1 ISY1 ITPA IVNS1ABP JAK1 JAKMIP2 JUP KATNB1 KCMF1 KDM3B KDM5C KDM6A KEAP1 KHDRBS1 KHSRP KIF11 KIF13B KIF16B KIF1A KIF23 KIF2A KIF5B KIFBP KLC2 KLC3 KLC4 KLHL11 KPNA1 KPNA2 KPNA3 KPNA4 KPNA5 KPNA6 KPNB1 KPRP KPTN KRI1 KRR1 KRT1 KRT10 KRT14 KRT16 KRT18 KRT19 KRT5 KRT77 KRT9 KTI12 KTN1 L2HGDH L3HYPDH LAGE3 LAMP1 LAMP2 LAMTOR4 LAP3 LARP1B LARP4 LARP4B LARP7 LARS1 LAS1L LBR LCMT1 LDHA LDHB LETM1 LGALS3 LIG1 LIG3 LIMD1 LIMS1 LIN28B LLGL1 LMAN2 LMF2 LMO7 LONP1 LONP2 LPCAT1 LRATD2 LRCH3 LRPPRC LRRC1 LRRC40 LRRC47 LRRC59 LRWD1 LSG1 LSM12 LSM4 LTA4H LTN1 LTV1 LUC7L LUC7L2 LUC7L3 LXN LYAR LYPLA1 LYPLA2 M6PR MACF1 MACROD1 MAD2L1 MAD2L2 MAEA MAGED1 MAGED2 MAGOHB MAIP1 MALT1 MAP1B MAP2K1 MAP2K2 MAP2K7 MAP3K20 MAP4 MAP4K4 MAP7 MAP7D1 MARCKS MARS2 MAT1A MAT2A MAVS MAZ MBD3 MBNL1 MCAT MCCC1 MCM2 MCM3 MCM3AP MCM4 MCM5 MCM6 MCM7 MDC1 MDH1 MDN1 MDP1 MED1 MED17 MED19 MED22 MED23 MEMO1 METTL13 MFAP1 MFN2 MGA MGST3 MICOS13 MID1 MIF MIS18A MKRN2 MLEC MLF2 MLLT11 MLST8 MMS19 MMUT MOB1A MOB4 MOCS3 MOGS MON2 MPDU1 MPHOSPH6 MPI MPRIP MRE11 MRI1 MRPL10 MRPL11 MRPL12 MRPL13 MRPL14 MRPL16 MRPL18 MRPL21 MRPL24 MRPL38 MRPL39 MRPL4 MRPL40 MRPL41 MRPL43 MRPL44 MRPL46 MRPL47 MRPL49 MRPL50 MRPL53 MRPL54 MRPL55 MRPL58 MRPL9 MRPS10 MRPS14 MRPS15 MRPS17 MRPS21 MRPS22 MRPS23 MRPS25 MRPS26 MRPS27 MRPS28 MRPS30 MRPS31 MRPS34 MRPS35 MRPS6 MRPS7 MRPS9 MRTO4 MSH2 MSH3 MSH6 MST1 MSTO1 MT-ATP6 MT-ATP8 MT-CO2 MT-CO3 MTA1 MTA2 MTA3 MTCH2 MTG1 MTHFD1 MTHFD1L MTIF2 MTMR1 MTMR14 MTMR6 MTMR9 MTR MTREX MTX1 MYBBP1A MYCBP MYEF2 MYH10 MYH14 MYH9 MYL12A MYL6 MYL6B MYO1B MYO1C MYO1D MZT2A NAA10 NAA15 NAA20 NAA25 NAE1 NAGK NAIP NAMPT NANS NAP1L1 NAP1L4 NARS1 NARS2 NASP NAXE NCAPG NCAPH NCBP1 NCBP3 NCDN NCKAP1 NCKIPSD NCLN NCOA5 NDC80 NDRG1 NDRG3 NDUFA10 NDUFA11 NDUFA12 NDUFA13 NDUFA2 NDUFA3 NDUFA5 NDUFA6 NDUFA7 NDUFA8 NDUFAB1 NDUFAF2 NDUFAF3 NDUFAF4 NDUFB10 NDUFB11 NDUFB2 NDUFB4 NDUFB5 NDUFB7 NDUFB8 NDUFB9 NDUFS1 NDUFS2 NDUFS3 NDUFS4 NDUFS5 NDUFS8 NDUFV1 NDUFV2 NEDD8 NEFL NEFM NEK7 NEK9 NELFB NEMF NEURL4 NIBAN2 NIP7 NIPBL NIPSNAP1 NISCH NKAP NKIRAS2 NKRF NLE1 NLN NMD3 NME2 NOB1 NOC2L NOL11 NOL6 NOMO2 NONO NOP2 NOP56 NOP58 NOSIP NPEPPS NPM1 NPM3 NPTN NPTX2 NRAP NRBP1 NRDC NSDHL NSF NSMCE4A NSRP1 NSUN2 NT5C NT5C2 NT5DC1 NTPCR NUB1 NUBP1 NUBP2 NUCLEOLIN NUDC NUDT21 NUMB NUP107 NUP133 NUP153 NUP155 NUP160 NUP188 NUP205 NUP210 NUP214 NUP35 NUP37 NUP43 NUP50 NUP54 NUP62 NUP85 NUP88 NUP93 NUP98 NVL NXF1 OAT OBI1 OCIAD1 OCRL OGA OGFOD1 OGT OPA1 ORC2 ORC3 ORC6 OS9 OSBPL8 OSBPL9 OSGEP OSTC OSTF1 OTUB1 OTUD4 OTUD6B OTULIN OXA1L P3H1 P4HB PACSIN2 PAF1 PAFAH1B1 PAICS PAIP1 PANK4 PAPSS1 PAPSS2 PARP1 PAXBP1 PC PCCB PCID2 PCNA PCYOX1 PCYT1A PDCD2 PDCD4 PDCD5 PDCD6 PDE12 PDHA1 PDHB PDHX PDIA3 PDIA6 PDK1 PDLIM5 PDS5A PDXDC1 PDXP PELO PELP1 PEX14 PEX5 PFAS PFKFB2 PFKFB3 PFKL PFKM PFKP PGAM1 PGAM5 PGD PGK1 PGLS PGM1 PGM2 PGM3 PGP PGRMC1 PGRMC2 PHB1 PHF5A PHF6 PHGDH PHKA1 PI4KA PIGK PIK3C2A PIK3R3 PIK3R4 PIN1 PITPNA PITPNB PITRM1 PJA2 PKM PLAA PLAGL2 PLOD1 PLRG1 PLS1 PLS3 PMPCB PNMA2 PNN POGZ POLA1 POLA2 POLD1 POLD2 POLD3 POLDIP2 POLDIP3 POLE2 POLE3 POLR1A POLR1B POLR1C POLR1D POLR1G POLR2A POLR2B POLR2C POLR2D POLR2E POLR2H POLR2I POLR2J POLR2K POLR2L POLR3C POLRMT POMK POR PPIA PPID PPIE PPIG PPIH PPIL1 PPIL3 PPIL4 PPM1B PPP1CA PPP1CB PPP1CC PPP1R12A PPP1R8 PPP2CA PPP2R1A PPP2R1B PPP2R5C PPP2R5D PPP4R1 PPP4R2 PPP4R3A PPP5C PPP6C PPP6R1 PPP6R3 PPT1 PRC1 PRDX1 PRDX2 PRDX3 PRDX6 PREP PREPL PRKCA PRKCI PRKDC PRMT1 PRMT2IP PRMT3 PRMT5 PRMT7 PRPF19 PRPF31 PRPF38A PRPF38B PRPF4 PRPF40A PRPF6 PRPF8 PRPH PRPS1 PRPS2 PRPSAP1 PRPSAP2 PRRC2A PRRC2C PRUNE1 PSAP PSIP1 PSMA1 PSMA2 PSMA3 PSMA4 PSMA5 PSMA6 PSMA7 PSMB1 PSMB2 PSMB5 PSMB6 PSMC1 PSMC2 PSMC4 PSMC5 PSMD1 PSMD10 PSMD11 PSMD12 PSMD13 PSMD14 PSMD2 PSMD3 PSMD4 PSMD6 PSMD7 PSMD8 PSMD9 PSME1 PSME2 PSME3 PSMG1 PSPC1 PTCD3 PTGER2 PTGES2 PTGR1 PTK2 PTPN1 PTPN13 PTRH2 PTS PURA PWP1 PWP2 PYCR1 PYCR2 PYCR3 PYGB PYGL PYM1 QPCT QPCTL QPRT QRICH1 RAB10 RAB11A RAB11FIP1 RAB14 RAB1A RAB1B RAB35 RAB3GAP1 RAB3GAP2 RAB5C RAB9A RABGGTA RABL3 RAC1 RACK1 RAD21 RAD50 RAE1 RAI14 RALY RAN RANBP1 RANBP10 RANBP2 RANBP9 RANGAP1 RAP1A RAP1GDS1 RARS1 RBBP4 RBBP5 RBBP7 RBBP9 RBM14 RBM15 RBM17 RBM22 RBM25 RBM26 RBM27 RBM3 RBM39 RBM4 RBM5 RBM6 RBM7 RBM8A RBMS1 RBMX RBX1 RCC1 RCN1 RCN2 RDH11 RDH13 RECQL RELCH RFC1 RFC2 RFC3 RFC4 RFC5 RHOA RIC8A RIF1 RIMOC1 RING1 RIOK1 RIOX2 RIPK1 RMDN3 RMND5A RNASEH2A RNF126 RNF138 RNF14 RNF2 RNF20 RNF40 RNGTT RNH1 RNPEP RNPS1 RO60 ROCK1 RP1 RP9 RPA1 RPA3 RPAP2 RPAP3 RPE RPL10 RPL10A RPL11 RPL12 RPL13 RPL13A RPL14 RPL15 RPL17 RPL18 RPL18A RPL19 RPL21 RPL22 RPL23 RPL23A RPL24 RPL26 RPL26L1 RPL27 RPL27A RPL28 RPL29 RPL3 RPL30 RPL31 RPL32 RPL34 RPL35 RPL35A RPL36 RPL36A RPL36AL RPL37 RPL37A RPL38 RPL4 RPL5 RPL6 RPL7 RPL7A RPL8 RPL9 RPLP0 RPLP1 RPLP2 RPN1 RPN2 RPP30 RPRD1A RPRD2 RPS10 RPS11 RPS12 RPS13 RPS14 RPS15 RPS15A RPS16 RPS17 RPS18 RPS19 RPS2 RPS20 RPS21 RPS23 RPS24 RPS25 RPS26 RPS27 RPS27A RPS27L RPS28 RPS29 RPS3 RPS3A RPS4X RPS5 RPS7 RPS8 RPS9 RPSA RRAGC RRBP1 RRM1 RRM2 RRP1 RRP15 RRP1B RSRC1 RSRC2 RTCA RTCB RTF2 RTN3 RTRAF RUSC2 RUVBL1 RUVBL2 RYBP S100A9 SAAL1 SACM1L SAE1 SAFB SALL1 SAMHD1 SAP18 SAR1A SART1 SART3 SATB2 SBDS SBF1 SBSN SCAF4 SCAF8 SCAMP3 SCARB2 SCFD1 SCP2 SCYL1 SCYL2 SDF2L1 SDF4 SDHA SDHB SDHC SEC13 SEC16A SEC22B SEC23A SEC23B SEC23IP SEC24A SEC24B SEC24C SEC24D SEC31A SEC61B SEC63 SECISBP2 SEH1L SEL1L SELENOO SENP3 SERBP1 SERPINH1 SF1 SF3A2 SF3B1 SF3B2 SF3B3 SF3B4 SF3B5 SF3B6 SFXN1 SGF29 SHC1 SHMT1 SHMT2 SHPK SHROOM3 SIPA1L2 SKA1 SKIC2 SKIC3 SKIC8 SKP1 SKP2 SLAIN1 SLAIN2 SLC1A3 SLC1A5 SLC25A1 SLC25A11 SLC25A12 SLC25A13 SLC25A3 SLC25A4 SLC25A5 SLC25A6 SLC27A4 SLC2A1 SLC38A5 SLC39A14 SLC3A2 SLC4A1AP SLIRP SLIT2 SMAD2 SMAD3 SMAD5 SMARCA4 SMARCA5 SMARCAD1 SMARCB1 SMARCC1 SMARCC2 SMARCE1 SMC2 SMC3 SMC4 SMCHD1 SMPD4 SMS SMU1 SNAP29 SNAP47 SNAPIN SND1 SNRNP27 SNRNP40 SNU13 SNX27 SNX30 SNX4 SNX7 SNX9 SOAT1 SORD SORT1 SPAG5 SPAG9 SPART SPC24 SPCS2 SPIN1 SPIN2A SPOUT1 SPTAN1 SPTBN1 SPTLC1 SREK1 SRGAP2 SRI SRM SRP14 SRP19 SRP54 SRP68 SRP72 SRP9 SRPK1 SRPRA SRPRB SRRM2 SRRT SRSF1 SRSF10 SRSF11 SRSF2 SRSF3 SRSF4 SRSF5 SRSF6 SRSF7 SRSF9 SSB SSBP1 SSR1 SSR2 SSR3 SSR4 SSRP1 SSU72 STAG2 STAM STAT1 STAT3 STAU1 STEEP1 STIP1 STK25 STK26 STK3 STK38L STOML2 STRAP STRN STT3A STUB1 STX17 STXBP1 STXBP2 STXBP3 SUCLG1 SUCLG2 SUGT1 SUMO1 SUN2 SUPT16H SUPT5H SUPT6H SURF4 SUZ12 SWAP70 SYAP1 SYNCRIP SYNJ2BP TAB1 TAB2 TACO1 TAF10 TAF15 TAF4 TAGLN2 TARDBP TARS1 TARS2 TARS3 TASOR TBC1D10B TBC1D23 TBC1D4 TBCB TBCD TBL1XR1 TBL2 TBL3 TCAF1 TCERG1 TCOF1 TECR TELO2 TERF2IP TES TEX10 TFG THAP12 THOC2 THOC3 THOC6 THOP1 TIA1 TIMM13 TIMM44 TIMM50 TIMM8A TIMM8B TLE1 TLE3 TLE4 TLE5 TM9SF3 TMA16 TMCO1 TMED10 TMED2 TMED7 TMED9 TMEM109 TMEM11 TMEM165 TMEM33 TMEM70 TMEM97 TMPO TMX1 TMX3 TMX4 TNIK TNPO1 TNPO2 TNRC6B TOE1 TOM1L2 TOMM20 TOMM22 TOMM34 TOMM40 TOMM70 TONSL TOR1AIP2 TP53RK TPD52L1 TPD52L2 TPI1 TPP2 TRA2A TRA2B TRAFD1 TRAP1 TRAPPC3 TRAPPC5 TRAPPC8 TRIM21 TRIM24 TRIM25 TRIM27 TRIM28 TRIM32 TRIM33 TRIO TRIP13 TRMT1 TRMT10C TRMT112 TRMT2A TRMT6 TRRAP TRUB1 TSLIG3A TSN TSNAX TSPAN13 TSPAN6 TSR1 TTC1 TTC38 TTC4 TTC9C TTK TUBA1A TUBA1C TUBA4A TUBB TUBB2A TUBB2B TUBB3 TUBB4B TUBB6 TUBG1 TUBGCP6 TUFM TUSC2 TXN2 TXNDC17 TXNDC9 TXNL1 U2AF1 U2AF2 U2SURP UACA UBA1 UBA52 UBAP2L UBE2C UBE2E1 UBE2F UBE2G2 UBE2I UBE2M UBE2O UBE2Q1 UBE2S UBE2Z UBE3A UBE3C UBL5 UBR1 UBR4 UBR5 UBXN1 UBXN6 UBXN7 UCHL1 UCHL3 UCHL5 UCK2 UFL1 UGDH UMPS UNC45A UPF1 UQCRB UQCRC1 UQCRC2 UQCRFS1 UQCRH UQCRQ URGCP UROD USP10 USP11 USP13 USP14 USP15 USP16 USP22 USP24 USP34 USP39 USP48 USP5 USP7 USP9X UTP18 UTP4 UTRN VAMP2 VAPA VARS1 VARS2 VAT1 VCP VCPIP1 VDAC1 VDAC2 VDAC3 VIRMA VKORC1L1 VPS11 VPS16 VPS18 VPS25 VPS26A VPS26B VPS26C VPS33A VPS33B VPS35 VPS45 VPS4A VPS51 VPS52 VPS53 VPS72 VTA1 VTN VWA8 WAC WAPL WARS1 WASHC4 WDFY1 WDHD1 WDR1 WDR12 WDR18 WDR26 WDR3 WDR41 WDR43 WDR5 WDR6 WDR70 WDR75 WDR77 WDR82 WDTC1 WIZ WNK1 WRAP53 WRN XRCC1 XRN2 YARS2 YBX1 YBX3 YIPF5 YTHDC1 YTHDC2 YTHDF1 YTHDF2 ZBTB2 ZC3H11A ZC3H15 ZC3H18 ZC3H4 ZC3H7A ZC3H7B ZC3HAV1 ZC3HC1 ZCCHC8 ZGPAT ZMYM1 ZMYM2 ZMYM3 ZMYND8 ZNF296 ZNF318 ZNF326 ZNF598 ZNF622 ZNF638 ZNF639 ZNG1A ZRANB2 ZW10 ZWILCH ZZEF1

Column: 44319_2024_250_MOESM3_ESM.xlsx-Details-Unnamed_20
Genes (2142): A2M AAAS AAGAB AAMP AAR2 AARS2 AARSD1 AASS AATF ABCA13 ABCB4 ABCB7 ABCD3 ABCF1 ABCF2 ABCF3 ABHD14B ABR ABRAXAS2 ACAA1 ACAA2 ACAD9 ACADM ACADSB ACAP2 ACAT1 ACAT2 ACBD3 ACBD6 ACLY ACO1 ACOT13 ACOT7 ACP1 ACSL3 ACSL4 ACTB ACTBL2 ACTC1 ACTL6A ACTN1 ACTN4 ACTR10 ACTR1A ACTR1B ADAR ADD1 ADD3 ADH5 ADK ADNP ADRM1 ADSL ADSS2 AFF4 AFG2A AFG2B AFG3L2 AGK AGL AGO2 AGPS AHCY AHCYL1 AHNAK AHSA1 AHSG AIFM1 AIMP1 AIMP2 AIP AK6 AKAP1 AKAP11 AKAP12 AKAP13 AKAP17A AKAP8 AKAP8L AKAP9 ALB ALDH16A1 ALDH18A1 ALDH1B1 ALDH3A2 ALDH9A1 ALDOA ALYREF AMOT AMPD2 ANAPC5 ANK2 ANKEF1 ANKFY1 ANKHD1 ANKMY2 ANKRD17 ANKRD28 ANKRD39 ANKS1A ANP32E ANXA11 ANXA2 ANXA4 ANXA6 AP1G1 AP1M1 AP1S2 AP2A1 AP2A2 AP2B1 AP2M1 AP2S1 AP3B1 AP3M1 AP3S1 APEH API5 APMAP APOB APOBEC3C APPL1 APRT AQR ARCN1 ARGLU1 ARHGAP17 ARHGAP21 ARHGEF1 ARHGEF10 ARHGEF12 ARHGEF16 ARHGEF18 ARHGEF2 ARID1A ARIH1 ARIH2 ARL6IP1 ARL6IP5 ARL8B ARMC6 ARPC1B ARPC2 ARPC3 ARPC5 ASCC2 ASCC3 ASMTL ASNS ASPH ASPSCR1 ATG16L1 ATG2A ATG4B ATG5 ATIC ATL2 ATP1A1 ATP1B3 ATP2A1 ATP2A2 ATP2C1 ATP5F1A ATP5F1B ATP5F1C ATP5F1D ATP5ME ATP5MF ATP5MG ATP5MK ATP5PB ATP5PD ATP5PF ATP5PO ATP6AP2 ATP6V0D1 ATP6V1A ATP6V1B2 ATP6V1D ATP6V1E1 ATP6V1F ATP6V1H ATR ATRX ATXN10 ATXN2 AUP1 AURKB B2M BABAM1 BABAM2 BAG2 BAG6 BAIAP2L1 BANF1 BASP1 BAX BAZ1A BBS7 BCAP31 BCAS2 BCCIP BCLAF1 BIRC6 BLM BLOC1S2 BLTP2 BLVRA BMS1 BOD1L1 BOLA2B BOP1 BPNT2 BRAT1 BRCA2 BRCC3 BRI3BP BRIX1 BRK1 BTAF1 BTBD1 BUB1 BUB1B BUB3 BUD31 BZW1 C17orf75 C19orf25 C1D C1QBP C2CD5 C4A CACYBP CAD CADM1 CALML5 CALU CAMK2D CAMSAP3 CAND1 CAND2 CAP1 CAP2 CAPN1 CAPN2 CAPNS1 CAPRIN1 CAPZA1 CAPZA2 CARM1 CARS1 CASP3 CASP7 CASP8 CBR1 CBX1 CBX3 CCAR1 CCAR2 CCDC124 CCDC22 CCDC47 CCDC88A CCDC93 CCNT1 CCT2 CCT3 CCT4 CCT5 CCT6A CCT7 CCT8 CD2BP2 CD81 CDC123 CDC16 CDC20 CDC23 CDC27 CDC37 CDC42 CDC45 CDC5L CDC73 CDK1 CDK11A CDK12 CDK16 CDK2 CDK5 CDK5RAP1 CDK5RAP2 CDK5RAP3 CECR2 CELF1 CENPF CEP290 CEP350 CEP55 CEP70 CERS2 CFAP20 CHAMP1 CHCHD2 CHCHD3 CHD1 CHD4 CHERP CHORDC1 CHTOP CHUK CIAO1 CIAO2B CIP2A CIRBP CKAP4 CKAP5 CLASP2 CLIC1 CLIC4 CLINT1 CLPB CLPP CLPTM1L CLPX CLTA CLTB CLTC CMAS CMPK1 CMSS1 CNBP CNIH4 CNOT1 CNOT10 CNOT11 CNOT6L CNOT7 CNOT8 CNP COA3 COIL COMMD2 COMMD3 COMMD4 COMMD8 COPA COPB1 COPB2 COPE COPG1 COPG2 COPS2 COPS3 COPS4 COPS5 COPS6 COPS7A COPS7B COPS8 COPZ1 COQ3 COQ8A COTL1 COX5A COX5B COX6A1 COX6B1 COX6C COX7A2 COX7B COX7C COXFA4 CPD CPNE1 CPNE3 CPSF1 CPSF2 CPSF3 CPSF6 CPSF7 CPT2 CPVL CRADD CRBN CRTAP CSDE1 CSK CSNK2A1 CSNK2A2 CSNK2B CSPP1 CSTF1 CSTF2 CTBP1 CTBP2 CTNNA1 CTNNB1 CTNNBL1 CTPS1 CTPS2 CTR9 CTU2 CUL1 CUL2 CUL3 CUL4A CUL5 CWC15 CWC22 CWC25 CXorf38 CYB5A CYB5B CYB5R3 CYC1 CYFIP1 CYFIP2 CYRIB DAP3 DARS1 DAZAP1 DBN1 DCAF1 DCAF16 DCAF7 DCD DCK DCP1A DCUN1D5 DDA1 DDAH2 DDB1 DDI2 DDOST DDX1 DDX10 DDX17 DDX18 DDX19A DDX19B DDX20 DDX21 DDX23 DDX39A DDX3X DDX41 DDX46 DDX47 DDX5 DDX50 DDX6 DEK DERA DFFA DHCR7 DHX15 DHX16 DHX29 DHX30 DHX34 DHX36 DHX38 DHX40 DHX57 DHX9 DICER1 DIDO1 DIS3 DLAT DLD DLG5 DMD DNAAF10 DNAAF5 DNAH9 DNAJA1 DNAJA2 DNAJA3 DNAJB11 DNAJB2 DNAJB6 DNAJC10 DNAJC13 DNAJC21 DNAJC7 DNAJC9 DNM2 DNMT1 DOCK4 DOCK7 DPH5 DPM1 DPM3 DPP3 DPP9 DPY30 DPYSL2 DPYSL5 DRG1 DSG2 DTNA DUS2 DUS3L DUSP12 DYM DYNC1H1 DYNC1LI1 DYNC1LI2 DYNC2H1 DYNLL1 DYNLRB1 DYNLT1 E2F7 EARS2 EBNA1BP2 EBP ECHDC1 ECI1 ECPAS EDC3 EDC4 EDRF1 EED EEF1A1 EEF1D EEF1E1 EEF1G EEF2 EFCAB5 EFTUD2 EIF1AX EIF2A EIF2AK2 EIF2S1 EIF2S2 EIF3A EIF3C EIF3D EIF3E EIF3F EIF3G EIF3I EIF3J EIF3K EIF3M EIF4A1 EIF4A3 EIF4B EIF4E EIF4G2 EIF4G3 EIF4H EIF5 EIF5A EIF5B EIF6 ELAC2 ELMO2 ELOB ELOC ELP1 ELP2 ELP3 EMC1 EMC10 EMC2 EMC8 EMD EMG1 EML4 ENO1 ENOPH1 ENY2 EP300 EPB41 EPB41L2 EPHX2 EPPK1 EPRS1 ERAL1 ERC1 ERCC6L ERGIC3 ERH ERI3 ERLEC1 ERLIN2 ERP44 ESRRA ESS2 ESYT1 ETFA ETFB ETFBKMT ETNK1 EWSR1 EXD1 EXOC1 EXOC3 EXOC4 EXOC6 EXOC7 EXOSC1 EXOSC10 EXOSC4 EXOSC6 EXOSC8 EYA3 FABP5 FADD FAF1 FAF2 FAHD1 FAHD2A FAM120A FAM133B FAM162A FAM91A1 FANCD2 FANCI FAR1 FARSA FARSB FASN FASTKD2 FASTKD4 FASTKD5 FAU FBL FBP1 FBXO9 FDFT1 FDPS FDXR FEN1 FIBP FIP1L1 FIS1 FKBP15 FKBP4 FKBP5 FKBP8 FLAD1 FLG2 FLII FLNA FLNB FLNC FMR1 FOCAD FOXP4 FRG1 FSCN1 FTSJ1 FUBP3 FXR1 FXR2 G3BP1 G3BP2 G6PD GADD45GIP1 GAK GALE GALK1 GANAB GAPDH GAR1 GART GATAD2A GATAD2B GATD1 GATD3 GCA GCAT GCFC2 GCLM GCN1 GDI2 GEMIN4 GEMIN5 GEMIN6 GEMIN7 GET3 GFM1 GID8 GIGYF2 GIT1 GIT2 GLG1 GLRX3 GLUD1 GMFB GMPPA GMPPB GMPS GNL1 GNL3 GNL3L GNPAT GNPNAT1 GOLIM4 GOLPH3 GON7 GOPC GOSR2 GPATCH2L GPATCH4 GPD1L GPD2 GPHN GPKOW GPRASP2 GPS1 GRHPR GRK2 GRN GRPEL1 GRSF1 GRWD1 GSK3B GSPT2 GSTK1 GSTO1 GTF2B GTF2H2C GTF2I GTF3C1 GTF3C3 GTF3C4 GTF3C5 GTPBP3 GTPBP4 GUCY1B1 GUF1 GXYLT1 GYS1 H1-10 H1-2 H2AC12 H2AC8 H2AZ2 H2BC21 HACD3 HACL2 HADHA HADHB HAT1 HAUS3 HAUS8 HAX1 HBA1 HBB HBS1L HCCS HDAC1 HDAC2 HDDC2 HDHD5 HDLBP HDX HEATR1 HEATR3 HECTD1 HECTD3 HELLS HELZ HERC1 HGF HGH1 HIBADH HIBCH HINT1 HINT3 HK1 HK2 HLA-A HLA-DQA1 HMBS HMCES HMGN1 HMGN2 HMOX1 HMOX2 HMX3 HNRNPLL HNRNPUL1 HNRNPUL2 HOMER1 HOMER2 HOMER3 HOOK1 HOOK3 HPF1 HPN HPRT1 HRNR HSBP1 HSD17B12 HSD17B4 HSDL2 HSP90AA1 HSP90AB1 HSP90B1 HSPA13 HSPA14 HSPA1A HSPA2 HSPA4L HSPA5 HSPA8 HSPA9 HSPBP1 HSPD1 HSPH1 HTATSF1 HUWE1 IARS1 ICMT IDH1 IDH2 IDH3A IDH3B IDH3G IDI1 IFRD1 IFRD2 IFT122 IFT57 IGF2BP1 IGF2BP2 IGF2BP3 IGF2R IK ILF2 ILK ILKAP IMMT IMPDH2 INA INPP1 INPP5K INSC INTS11 INTS12 INTS13 INTS3 INTS6 INTS9 IPO11 IPO4 IPO5 IPO7 IPO8 IPO9 IQGAP1 IRF3 IRS4 IST1 ISY1 ITGB1 ITPA IVNS1ABP JAK1 JAKMIP2 JUP KATNB1 KCMF1 KCTD9 KDM3B KDM5B KDM5C KEAP1 KHDRBS1 KHSRP KIF11 KIF13B KIF16B KIF1A KIF21A KIF23 KIF2A KIF4A KIF5B KIFBP KLC2 KLC3 KLC4 KPNA1 KPNA2 KPNA3 KPNA4 KPNA5 KPNA6 KPNB1 KPRP KRI1 KRR1 KRT1 KRT10 KRT14 KRT18 KRT5 KRT9 KTI12 KTN1 KYAT3 L2HGDH LAGE3 LAMP1 LAMP2 LAMTOR1 LAP3 LARP4 LARP4B LARP7 LARS1 LAS1L LBR LCMT1 LDHA LDHB LEO1 LETM1 LGALS3 LIG1 LIG3 LIMD1 LIMS1 LIN28B LIN7A LLGL1 LLPH LMAN1 LMAN2 LMF2 LMO7 LONP1 LPCAT1 LRCH3 LRPPRC LRRC1 LRRC40 LRRC47 LRRC59 LRWD1 LSG1 LSM12 LTA4H LTN1 LTV1 LUC7L LUC7L2 LUC7L3 LYAR LYPLA1 LYPLA2 LYPLAL1 MACF1 MACROD1 MAD2L1 MAD2L2 MAEA MAGED1 MAGED2 MAGOHB MALT1 MAN2A1 MAP1B MAP2K1 MAP2K2 MAP2K3 MAP3K4 MAP4 MAP4K4 MAP7 MAP7D1 MARK3 MARS2 MAT1A MAT2A MBD3 MBNL1 MCAT MCCC1 MCM2 MCM3 MCM4 MCM5 MCM6 MCM7 MCMBP MDC1 MDH1 MDN1 MDP1 MED1 MED15 MED16 MED22 MED30 MED6 MEMO1 METAP1 METAP2 METTL14 MFAP1 MGA MGST3 MICOS13 MID1 MIF MIOS MIS18A MKRN2 MLEC MLF2 MLH1 MLLT11 MLST8 MMS19 MMUT MOGS MON2 MPDU1 MPHOSPH6 MPI MPRIP MRE11 MRI1 MRM3 MRPL10 MRPL11 MRPL12 MRPL14 MRPL18 MRPL21 MRPL23 MRPL24 MRPL28 MRPL38 MRPL39 MRPL4 MRPL40 MRPL41 MRPL44 MRPL45 MRPL46 MRPL47 MRPL48 MRPL49 MRPL50 MRPL53 MRPL58 MRPS10 MRPS16 MRPS17 MRPS18A MRPS2 MRPS21 MRPS22 MRPS23 MRPS25 MRPS26 MRPS27 MRPS28 MRPS30 MRPS31 MRPS34 MRPS35 MRPS5 MRPS7 MRPS9 MRTO4 MSH2 MSH3 MSH6 MST1 MSTO1 MT-CO2 MT-CO3 MT-ND1 MTA1 MTA2 MTA3 MTCH2 MTG1 MTHFD1 MTHFD1L MTMR14 MTMR6 MTMR9 MTR MTREX MTX1 MTX2 MYBBP1A MYCBP MYEF2 MYH10 MYH14 MYH15 MYH9 MYL12A MYL6 MYL6B MYO1C MYO1D MZT2A NAA10 NAA15 NAA20 NAA25 NAE1 NAMPT NANS NAP1L1 NAP1L4 NARS1 NASP NAXE NCAPG NCAPG2 NCAPH NCBP1 NCBP3 NCDN NCKAP1 NCOA5 NDRG1 NDRG3 NDUFA10 NDUFA12 NDUFA13 NDUFA2 NDUFA3 NDUFA5 NDUFA6 NDUFA7 NDUFA8 NDUFAB1 NDUFAF3 NDUFAF4 NDUFB10 NDUFB11 NDUFB2 NDUFB3 NDUFB4 NDUFB7 NDUFB9 NDUFS1 NDUFS2 NDUFS3 NDUFS4 NDUFS5 NDUFS6 NDUFS7 NDUFS8 NDUFV1 NDUFV2 NEDD8 NEFM NEK7 NEK9 NELFB NELFCD NEMF NEURL4 NFS1 NIBAN2 NIP7 NIPBL NIPSNAP1 NKAP NKIRAS2 NKRF NLE1 NMD3 NME2 NNT NOB1 NOC2L NOL10 NOL11 NOMO2 NONO NOP2 NOP56 NOP58 NOSIP NPEPPS NPLOC4 NPM1 NPM3 NPTX2 NRAP NRBP1 NSDHL NSF NSMCE2 NSMCE4A NSRP1 NSUN2 NT5C2 NTPCR NUB1 NUBP1 NUCLEOLIN NUDC NUDCD3 NUDT21 NUMB NUP107 NUP133 NUP153 NUP155 NUP160 NUP188 NUP205 NUP210 NUP214 NUP37 NUP50 NUP62 NUP85 NUP88 NUP93 NUP98 NVL NXF1 OAT OBI1 OCIAD1 OCRL OGA OGFR OGT OPA1 ORC2 ORC5 ORC6 OSBPL11 OSBPL8 OSGEP OSTC OSTF1 OTUB1 OTUD4 OTULIN OXSM P3H1 P4HB PACSIN2 PAF1 PAFAH1B1 PAFAH1B3 PAICS PAIP1 PANK4 PAPSS1 PAPSS2 PARP1 PAXBP1 PBDC1 PC PCGF1 PCGF6 PCID2 PCNA PCYOX1 PCYT1A PDCD11 PDCD5 PDCD6 PDE12 PDHA1 PDHB PDHX PDIA3 PDIA5 PDIA6 PDK1 PDLIM5 PDRG1 PDS5A PDS5B PDXDC1 PDXP PELO PES1 PEX3 PFAS PFKFB2 PFKFB3 PFKL PFKM PFKP PGAM5 PGD PGK1 PGLS PGM1 PGM2 PGM2L1 PGM3 PGP PGRMC1 PHB1 PHF5A PHF6 PHGDH PI4KA PI4KB PIGK PIGS PIK3C2A PIK3R1 PIK3R4 PIN1 PITPNA PITPNB PITRM1 PKM PKN1 PKN2 PLAA PLAGL2 PLOD1 PLRG1 PLS1 PLS3 PMPCA PMPCB PNMA2 PNN POGZ POLA1 POLA2 POLD1 POLD2 POLD3 POLDIP2 POLDIP3 POLE2 POLR1A POLR1B POLR1C POLR1D POLR1G POLR2A POLR2B POLR2C POLR2D POLR2E POLR2H POLR2I POLR2J POLR2K POLR2L POLR3D POLRMT POR PPIA PPID PPIE PPIG PPIH PPIL1 PPIL3 PPIL4 PPIP5K1 PPM1B PPP1CA PPP1CB PPP1CC PPP1R12A PPP1R8 PPP2CA PPP2R1A PPP2R1B PPP2R5D PPP4R1 PPP4R3A PPP5C PPP6C PPP6R1 PPP6R3 PPT1 PRC1 PRDX1 PRDX2 PRDX3 PRDX6 PREP PREPL PRKCA PRKCD PRKCSH PRKDC PRMT1 PRMT2IP PRMT3 PRMT5 PRPF19 PRPF3 PRPF31 PRPF38A PRPF39 PRPF4 PRPF40A PRPF6 PRPF8 PRPH PRPS1 PRPS2 PRPSAP1 PRPSAP2 PRRC2A PRRC2C PRUNE1 PSAP PSIP1 PSMA1 PSMA2 PSMA3 PSMA4 PSMA5 PSMA6 PSMA7 PSMB1 PSMB2 PSMB5 PSMC1 PSMC2 PSMC4 PSMC5 PSMD1 PSMD10 PSMD11 PSMD12 PSMD13 PSMD14 PSMD2 PSMD3 PSMD4 PSMD6 PSMD7 PSMD8 PSMD9 PSME1 PSME2 PSME3 PSMG1 PSMG2 PSPC1 PTGES2 PTPMT1 PTPN1 PTRH1 PTRH2 PTS PURA PWP1 PWP2 PYCR1 PYCR2 PYCR3 PYGB PYGL PYM1 PYROXD1 QPCT QPCTL QPRT QRICH1 R3HDM1 RAB10 RAB11A RAB14 RAB1A RAB1B RAB35 RAB3GAP1 RAB3GAP2 RAB5C RAB6A RABGGTA RABL3 RACK1 RAD21 RAD50 RADX RAE1 RAI14 RALA RALY RAN RANBP1 RANBP2 RANBP9 RANGAP1 RAP1A RAP1GDS1 RARS1 RARS2 RBBP4 RBBP7 RBBP9 RBFOX1 RBM14 RBM15 RBM17 RBM22 RBM25 RBM26 RBM27 RBM3 RBM39 RBM4 RBM5 RBM6 RBM7 RBM8A RBMS1 RBMX RBX1 RCC1 RCN1 RCN2 RDH11 RDH13 RECQL RELCH REPIN1 REPS1 RFC1 RFC2 RFC3 RFC4 RFC5 RHOA RIC8A RIF1 RING1 RINT1 RIOK1 RIPK1 RMDN3 RMND5A RNASEH2A RNF126 RNF138 RNF14 RNF2 RNF20 RNF40 RNGTT RNH1 RNMT RNPEP RNPS1 RO60 ROCK1 RP1 RP9 RPA1 RPA3 RPAP2 RPAP3 RPE RPF2 RPL10 RPL10A RPL11 RPL12 RPL13 RPL13A RPL14 RPL15 RPL17 RPL18 RPL18A RPL19 RPL21 RPL22 RPL23 RPL23A RPL24 RPL26 RPL26L1 RPL27 RPL27A RPL28 RPL29 RPL3 RPL30 RPL31 RPL32 RPL34 RPL35 RPL35A RPL36 RPL36A RPL36AL RPL37 RPL37A RPL38 RPL4 RPL5 RPL6 RPL7 RPL7A RPL8 RPL9 RPLP0 RPLP1 RPLP2 RPN1 RPN2 RPP30 RPRD1A RPRD1B RPRD2 RPS10 RPS11 RPS12 RPS13 RPS14 RPS15 RPS15A RPS16 RPS17 RPS18 RPS19 RPS2 RPS20 RPS21 RPS23 RPS24 RPS25 RPS26 RPS27 RPS27A RPS27L RPS28 RPS29 RPS3 RPS3A RPS4X RPS5 RPS7 RPS8 RPS9 RPSA RRAGC RRBP1 RRM1 RRM2 RRP1 RRP15 RRP1B RSL1D1 RSRC1 RSRC2 RSU1 RTCA RTCB RTF2 RTN3 RTRAF RUVBL1 RUVBL2 RYBP S100A8 SAAL1 SACM1L SAE1 SAFB SAFB2 SAMHD1 SAP18 SAR1A SARNP SART1 SART3 SATB2 SBDS SBF1 SCAF4 SCAF8 SCAMP3 SCARB2 SCFD1 SCML2 SCOC SCP2 SCYL1 SCYL2 SDF2L1 SDF4 SDHA SDHB SDHC SEC11A SEC13 SEC16A SEC22B SEC23A SEC23B SEC23IP SEC24A SEC24B SEC24C SEC24D SEC31A SEC61B SEC63 SECISBP2 SEH1L SENP3 SERBP1 SERPINH1 SETD3 SETSIP SF1 SF3A1 SF3A2 SF3B1 SF3B2 SF3B3 SF3B4 SF3B5 SF3B6 SFXN1 SGF29 SHMT1 SHMT2 SHPK SHROOM3 SIPA1L2 SIRT1 SKA1 SKIC2 SKIC3 SKIC8 SKP1 SKP2 SLAIN1 SLAIN2 SLC1A3 SLC1A5 SLC25A1 SLC25A10 SLC25A11 SLC25A12 SLC25A13 SLC25A3 SLC25A4 SLC25A5 SLC25A6 SLC27A4 SLC35B2 SLC38A5 SLC39A14 SLC3A2 SLC4A1AP SLFN11 SLIRP SLIT2 SLU7 SMAD2 SMAD5 SMARCA4 SMARCA5 SMARCAD1 SMARCB1 SMARCC1 SMARCC2 SMARCE1 SMC2 SMC3 SMC4 SMCHD1 SMS SMU1 SNAP29 SNAP47 SNAPIN SND1 SNF8 SNRNP27 SNRNP40 SNU13 SNX24 SNX27 SNX4 SNX6 SNX7 SNX9 SOAT1 SORD SORT1 SPAG5 SPART SPC24 SPCS1 SPCS2 SPEN SPIN1 SPIN2A SPTAN1 SPTBN1 SPTLC1 SRGAP2 SRI SRM SRP14 SRP19 SRP54 SRP68 SRP72 SRP9 SRPK1 SRPRA SRPRB SRRM2 SRRT SRSF1 SRSF10 SRSF11 SRSF2 SRSF3 SRSF4 SRSF5 SRSF6 SRSF7 SRSF9 SSB SSBP1 SSR1 SSR2 SSR3 SSR4 SSRP1 SSU72 STAG2 STAM STAT1 STAT3 STAU1 STEEP1 STIP1 STK25 STK26 STK3 STK38L STOML2 STRAP STRN STT3A STUB1 STXBP2 STXBP3 SUCLG1 SUCLG2 SUGT1 SUMO1 SUMO2 SUPT16H SUPT5H SUPT6H SUPV3L1 SURF4 SUZ12 SWAP70 SYAP1 SYNCRIP SYNJ2BP TAB1 TAB2 TAB3 TACO1 TAF10 TAF12 TAF4 TAGLN2 TARBP1 TARDBP TARS1 TARS2 TARS3 TBC1D23 TBC1D4 TBCB TBCD TBL1XR1 TBL3 TCAF1 TCERG1 TCF25 TCOF1 TECR TELO2 TES TGFBRAP1 THOC2 THOC3 THOC6 THOC7 THOP1 TIA1 TIMM13 TIMM44 TIMM50 TIMM8B TKT TLE1 TLE3 TLE4 TLE5 TM9SF3 TMA16 TMCO1 TMED1 TMED10 TMED2 TMED7 TMED9 TMEM109 TMEM11 TMEM33 TMEM43 TMEM97 TMPO TMX1 TMX4 TNPO1 TNPO2 TNRC6B TOM1 TOMM20 TOMM22 TOMM34 TOMM40 TOMM70 TONSL TOP2A TOR1AIP2 TP53RK TPD52 TPD52L1 TPI1 TPP2 TRA2A TRA2B TRAFD1 TRAP1 TRAPPC3 TRAPPC5 TRAPPC8 TRIM21 TRIM24 TRIM28 TRIM32 TRIM33 TRIP12 TRIP13 TRIP6 TRMT1 TRMT10C TRMT112 TRMT13 TRMT6 TSN TSNAX TSPAN6 TSR1 TTC1 TTC38 TTC4 TTC9C TTF2 TTK TUBA1A TUBA1C TUBA4A TUBB TUBB2A TUBB2B TUBB3 TUBB4B TUBB6 TUBG1 TUBGCP6 TUFM TUSC2 TXNDC17 TXNDC9 TXNL1 U2AF1 U2AF2 U2SURP UACA UBA1 UBA52 UBAP2L UBE2C UBE2E1 UBE2G2 UBE2I UBE2M UBE2O UBE2Q1 UBE2S UBE2Z UBE3A UBE3C UBE4B UBL5 UBR1 UBR4 UBR5 UBXN1 UBXN6 UBXN7 UCHL1 UCHL5 UCK2 UFL1 UFSP2 UGDH UMPS UNC45A UPF1 UQCRB UQCRC1 UQCRC2 UQCRFS1 UQCRH URGCP UROD USP10 USP11 USP14 USP15 USP22 USP24 USP39 USP48 USP5 USP7 USP9X UTP15 UTP4 UTRN VAPA VARS1 VAT1 VCP VCPIP1 VDAC1 VDAC2 VDAC3 VKORC1L1 VPS11 VPS16 VPS18 VPS26A VPS26B VPS33A VPS33B VPS35 VPS45 VPS4A VPS52 VPS72 VRK1 VTA1 VTN VWA8 WAPL WARS1 WASHC1 WASHC4 WDFY1 WDHD1 WDR1 WDR18 WDR26 WDR3 WDR36 WDR41 WDR43 WDR5 WDR6 WDR70 WDR75 WDR77 WDR82 WDTC1 WIPI2 WNK1 WRAP53 XAB2 XRCC1 XRN1 XRN2 YBX1 YBX3 YIPF5 YOD1 YTHDC1 YTHDC2 YTHDF1 YTHDF2 ZBTB2 ZBTB35 ZC3H11A ZC3H14 ZC3H15 ZC3H18 ZC3H4 ZC3H7B ZC3HAV1 ZC3HC1 ZCCHC8 ZDBF2 ZER1 ZGPAT ZMYM1 ZMYM2 ZMYM3 ZNF281 ZNF296 ZNF326 ZNF598 ZNF639 ZNG1A ZNHIT2 ZRANB2 ZW10 ZZEF1
